Source: Rummagene, which extracts columns of genes from supplementary tables. Genes are given as human symbols even where the study used another organism, and not in the table's order.

Genes (6): BGLAP BMP2 COL1A1 GAPDH HSPA1A SPP1
Column: ADVS-9999-e77652-s001.docx-2-Gene; ADVS-13-e77652-s001.docx-2-Gene

Paper: PMC13580173
